Paper: PMC9822106 (part 54 of 178)
Source: Rummagene, which extracts columns of genes from supplementary tables. Genes are given as human symbols even where the study used another organism, and not in the table's order.

Column: pcbi.1010761.s009.xlsx-Endo_GEMs-V6200
Genes (23): F13A1, TLR1, CD6, CD1D, FIBIN, TNFSF15, NRP1, VIPR2, PPP2R2B, JAM2, MAP9, PLCH2, KCNE4, MXRA8, MS4A1, ECM2, COL19A1, CLEC12A, RETN, GPR55, CLNK, C1QC, RUNX2

Column: pcbi.1010761.s009.xlsx-Endo_GEMs-V6201
Genes (19): GPA33, LPL, SHD, SSX2IP, CARNS1, SUMO4, TFR2, PLCH2, WDFY4, PCOLCE2, SPRR2F, MXRA8, MNDA, GPR18, HSD11B1, PIP, UBASH3A, LILRA2, GAPT

Column: pcbi.1010761.s009.xlsx-Endo_GEMs-V6202
Genes (19): PLAG1, CLDN10, PLCH2, COX4I2, PLEKHH2, TMEM200A, APOBEC3H, MXRA8, DNAAF1, TYW1B, KRT80, LILRA5, ITGA4, WIPF3, SIDT1, PRG4, NLRC4, MEFV, CD33

Column: pcbi.1010761.s009.xlsx-Endo_GEMs-V6203
Genes (20): CXCR3, S100Z, TMEM244, ECM2, MXRA8, ABCB4, ZC3H12D, ODAD3, SERPINB13, SIRPG, TNFSF15, KIF19, PTCRA, GPD1L, SLAIN1, PLCH2, CD27, FCRL5, CASS4, TMEM156

Column: pcbi.1010761.s009.xlsx-Endo_GEMs-V6204
Genes (24): MXRA8, MCEMP1, CD1A, GRAP2, LPAR5, PLCH2, LTA, PCOLCE2, NTRK1, PIGR, SPRR3, PTGIS, TCAP, CXorf65, CACNA2D3, SOSTDC1, LCE3D, H4C8, CHI3L2, TNNI2, ZBED2, TBX21, AMZ1, PAEP

Column: pcbi.1010761.s009.xlsx-Endo_GEMs-V6205
Genes (20): PLCH2, MCEMP1, PNMA5, ZNF683, CD8B, AGAP2, RGL4, L1TD1, MRPS24, PRKCQ, MXRA8, MUC16, SULT2B1, FCGBP, FFAR2, CCN5, ALG11, SPINK2, FOLR2, CLDN10

Column: pcbi.1010761.s009.xlsx-Endo_GEMs-V6206
Genes (19): IL17A, PLCH2, SIT1, FCER1A, EME2, ECM2, CD209, MXRA8, TREM2, CD180, FBP1, ZNF699, OMD, UBASH3B, NCR3, FAXDC2, PLEKHB1, SLC6A14, CARNS1

Column: pcbi.1010761.s009.xlsx-Endo_GEMs-V6207
Genes (22): SH2D1A, MXRA8, ZNF683, TTC22, CD79A, TMEM170B, CNR2, IL17RB, LAX1, SPN, H4C16, EDN2, KCNE4, KREMEN2, RASGRP1, ISLR, CD80, CLDN3, TESC, RHEX, TNNI2, PLCH2

Column: pcbi.1010761.s009.xlsx-Endo_GEMs-V6208
Genes (19): ST8SIA1, FCGR3A, DNHD1, LRRC25, PRKCQ, PLCH2, MARCO, VSIG4, MXRA8, PCSK1N, SIGLEC10, GIPR, ENPP4, H4C16, RHCG, EOMES, FPR1, AZGP1, CHI3L1

Column: pcbi.1010761.s009.xlsx-Endo_GEMs-V6209
Genes (22): TMEM244, CCL3L3, CX3CR1, CD1A, TNFRSF13C, IL36G, NCR1, TPSAB1, TPSB2, IL1B, MXRA8, S1PR5, PLCH2, PIK3CD, CARNS1, STK26, CST6, TXK, HSH2D, ZG16B, HAMP, RHEX

Column: pcbi.1010761.s009.xlsx-Endo_GEMs-V6210
Genes (23): DMGDH, CD300A, TMEM244, AOAH, TNFRSF13C, BLNK, BICDL1, KLK1, ZBED2, FRZB, FUT7, PLCH2, MXRA8, NLRP2, MLC1, CCL17, FGFBP2, KIF19, PCSK1N, SCEL, ZSCAN12, CLEC5A, NTRK2

Column: pcbi.1010761.s009.xlsx-Endo_GEMs-V6211
Genes (24): RASGRP1, ACTL8, CCL3L3, FXYD2, CR1, SLCO4A1, OPRL1, PLCH2, P2RY13, TLR8, KLK6, CCR7, ADAM28, C12orf42, MXRA8, IGFL2, CKM, CNR2, PIK3R5, SLC60A2, LAX1, SLA2, MUCL1, HCAR2

Column: pcbi.1010761.s009.xlsx-Endo_GEMs-V6212
Genes (20): LGALS2, HEPHL1, FGD3, FCRL6, IL23A, KRT1, PLCH2, FCRL3, ZBTB34, MXRA8, RUNX3, MESP1, ACTL8, LILRA1, SPRR2B, P2RY10, STEAP4, CPNE7, LYPD2, WBP2NL

Column: pcbi.1010761.s009.xlsx-Endo_GEMs-V6213
Genes (19): FPR1, IL21R, SH2D1A, SLC6A14, SIGLEC7, MXRA8, SLAMF9, HCAR2, PLCH2, KCNA3, PACSIN1, CXCL17, SPON1, CD86, AOC1, VAV1, ADH7, IL2RB, KBTBD8

Column: pcbi.1010761.s009.xlsx-Endo_GEMs-V6214
Genes (18): LAMP5, ASGR2, CD79A, NTRK1, ADAMTS2, SLC1A7, CD86, PLCH2, ADAMDEC1, HCAR3, MXRA8, CCL22, PLA2G7, TNNC2, ANK3, ITK, EPHB6, LY9

Column: pcbi.1010761.s009.xlsx-Endo_GEMs-V6215
Genes (24): KLRC4, CA13, SIGLEC1, ALDH3A1, TIGD7, VPREB3, KREMEN2, CYBB, CD3G, LRRC37A2, CARD11, CD40LG, ACP6, PRSS22, CD2, GPR55, SOSTDC1, PCBP3, PKHD1L1, VSIG4, PLCH2, PIP, MXRA8, GCSAM

Column: pcbi.1010761.s009.xlsx-Endo_GEMs-V6216
Genes (23): PTPRJ, IL33R, TLR1, SMPD3, CD80, RUNX2, MXRA8, PLCH2, CPA5, TNNC2, NFAM1, SLC6A14, FIBIN, CCL22, SERPINB13, CCL11, UCN, SIRPG, LY86, FAM177B, TMIGD2, GATA3, KCNK5

Column: pcbi.1010761.s009.xlsx-Endo_GEMs-V6217
Genes (22): MS4A4A, SST, CADM1, KCNE1, LMTK3, CCR5, TMEM116, MEFV, MRPS24, EBI3, PLCH2, PRF1, TNFRSF13B, MRGPRF, APOA1, DOCK2, SSTR3, JAML, MXRA8, SCGB1A1, ZNF527, IRF5

Column: pcbi.1010761.s009.xlsx-Endo_GEMs-V6218
Genes (21): VNN1, ARAP2, CD300A, CHI3L2, C11orf21, CEACAM6, NTRK1, LRRC25, WBP2NL, IRF5, HEPHL1, PLCH2, CXCR5, TNFRSF13B, MXRA8, FCRL6, SST, EMB, TBX21, ZNF841, TLR7

Column: pcbi.1010761.s009.xlsx-Endo_GEMs-V6219
Genes (19): ZNF382, OSM, CARMIL2, VAV1, STEAP4, LILRB4, IL18RAP, KRT80, TNNT3, MYCL, SMOC2, FOLR3, ALDH3B1, ECM2, GPR84, MXRA8, ATP2A3, PLCH2, SSTR3

Column: pcbi.1010761.s009.xlsx-Endo_GEMs-V6220
Genes (23): RETN, OSM, PLCH2, SLCO4A1, SIT1, TRERF1, SERPINB13, TMPRSS11A, MXRA8, CCL17, CYSLTR2, CD5, DUOXA2, CXCL5, B3GAT1, SLC16A10, NLRP2, TMEM156, ZNF831, KCNA3, TPSB2, CXCR2, OLIG1

Column: pcbi.1010761.s009.xlsx-Endo_GEMs-V6221
Genes (19): FUT7, SH2D1B, IRAG1, PLCH2, MXRA8, BDKRB2, VSIG4, CD79A, C19orf38, FGD2, ASGR2, PIGR, OLIG1, NTNG2, CD3G, RAB39B, SPTSSB, CST6, SLA

Column: pcbi.1010761.s009.xlsx-Endo_GEMs-V6222
Genes (18): KIF19, KLRC4, MRC1, CEACAM4, SMKR1, IL10, FDCSP, MXRA8, NLRP12, RNF39, ABCD2, PLCH2, IL36RN, SPINK2, VSIG1, LILRB2, OLR1, AMZ1

Column: pcbi.1010761.s009.xlsx-Endo_GEMs-V6223
Genes (23): SULT2B1, IL2RB, FAM3D, DSC3, SLA, PLCH2, NOD2, SMIM5, JAKMIP1, IL18RAP, TNFRSF17, MAL, PCSK1N, MS4A2, DNHD1, SIRPB1, PTPRO, WNT10A, KIAA0825, CD163, MXRA8, PNMA5, PRELP

Column: pcbi.1010761.s009.xlsx-Endo_GEMs-V6224
Genes (17): CHRNA1, PBX4, IL17RB, ZFPM1, KRT81, PLCH2, GPR15LG, HSF4, TXK, SIGLEC7, CLCA4, MXRA8, CD300LB, LILRA1, PACSIN1, CLEC4G, PARD6A

Column: pcbi.1010761.s009.xlsx-Endo_GEMs-V6225
Genes (17): SYNGR1, RNASE2, LRRC25, ASB2, SLAMF1, PLCH2, P2RY10, PDZD4, GPR34, PARD6B, GABRP, WBP2NL, DNAAF1, HK3, MXRA8, ABCB1, UTF1

Column: pcbi.1010761.s009.xlsx-Endo_GEMs-V6226
Genes (23): BRSK1, TLR8, IRAG1, DIO2, PTGIR, KRT1, TBX21, PLB1, MLC1, ASCL2, TNFRSF17, SP140, MXRA8, H1-3, PLCH2, SLC22A15, ACTL8, FAM169A, MAP9, OTOA, PLA2G7, PTPN22, FCGBP

Column: pcbi.1010761.s009.xlsx-Endo_GEMs-V6227
Genes (21): CR2, KIAA0825, MYH11, CA9, TPSB2, BCL2L14, MXRA8, FGD3, AOC1, CLDN1, GJB2, SAMD3, RGS9, PLCH2, CD38, FCHO1, CD5, LPL, STATH, FPR1, COL14A1

Column: pcbi.1010761.s009.xlsx-Endo_GEMs-V6228
Genes (19): CCL17, ACSM3, PLCH2, RTKN2, ITGAM, KCNK5, CR2, FOLR2, MXRA8, SOSTDC1, MESP1, IVL, DIO2, LPAR5, APOA1, CD7, CLDN1, SERPINB7, CRABP1

Column: pcbi.1010761.s009.xlsx-Endo_GEMs-V6229
Genes (20): LPAR5, MCEMP1, DES, PLCH2, NEU3, ZNF816, SERPINB13, NOTCH3, CCR5, PRF1, TNNC2, SIDT1, RGS13, GPR18, MXRA8, TLR2, ATP1A3, PIK3AP1, SLAMF9, GAPT

Column: pcbi.1010761.s009.xlsx-Endo_GEMs-V6230
Genes (24): GOLGA8Q, LILRB2, JAML, HAMP, GLT1D1, TNFRSF9, AGR3, GNG8, MSR1, CLEC4C, JAKMIP1, MXRA8, PLCH2, CD5, DENND1C, SLAIN1, ABCB1, SLC6A14, SCGB1A1, CLNK, MUC4, H1-3, NELL2, CES4A

Column: pcbi.1010761.s009.xlsx-Endo_GEMs-V6231
Genes (22): PNOC, PTX3, TLR8, SERPINB4, SHISAL2A, PLCH2, ALDH3A1, IL17RB, LAIR2, APOA1, MXRA8, CCR1, LRRC26, MUC16, PRCD, KCNJ8, AFAP1L2, ID4, CHRNA1, TNNI2, KLRC1, PAK1

Column: pcbi.1010761.s009.xlsx-Endo_GEMs-V6232
Genes (22): SMPD3, GPR18, MXRA8, KLRC2, BICDL1, CXCL17, ZBP1, DHRS9, PPBP, ARRDC5, CD1D, CDH23, ATG9B, SLC51A, A2ML1, CCR2, GPR84, LMTK3, PLCH2, KCNE4, ADGRF1, ACTC1

Column: pcbi.1010761.s009.xlsx-Endo_GEMs-V6233
Genes (19): FFAR2, C5AR1, ITGB2, CHIT1, OPRM1, CEACAM5, ACTL8, PLCH2, CYBB, FGD3, NPW, CD28, TKTL1, PLD4, FCER1A, SYK, MXRA8, SAA1, ZBTB32

Column: pcbi.1010761.s009.xlsx-Endo_GEMs-V6234
Genes (21): ITGA4, TNNC2, LAX1, SPEF2, HCAR2, ZHX2, FFAR2, SERPINB7, KRT86, MXRA8, CD200R1, BICDL1, WDFY4, PLCH2, PCOLCE2, B3GAT1, SBK1, ANKRD55, CPA5, CD300C, PARD6A

Column: pcbi.1010761.s009.xlsx-Endo_GEMs-V6235
Genes (16): FCRL1, PNMA5, GPR160, TNFRSF9, PLCH2, LAX1, LILRA6, MYH11, ALDH3A1, PLCB2, MXRA8, IGSF22, FAM25A, CD22, CTSG, APOA1

Column: pcbi.1010761.s009.xlsx-Endo_GEMs-V6236
Genes (22): SAMD3, PLCH2, HCAR2, PIP, SLITRK4, PLEK, OPRM1, HCK, DENND1C, ANK3, BCL2L14, KIF19, SCML4, CYP24A1, DGAT2, GPR132, BFSP2, PPIAL4G, MXRA8, SLC16A10, SSTR3, TF

Column: pcbi.1010761.s009.xlsx-Endo_GEMs-V6237
Genes (18): ANKS1B, IVL, STAC3, ACP3, ADGRG5, GPR27, MXRA8, CCL8, SCT, TPSB2, CSF2RA, FCER1A, CACNA2D3, CD244, PLCH2, UBASH3A, ECM2, PLAG1

Column: pcbi.1010761.s009.xlsx-Endo_GEMs-V6238
Genes (23): ACRBP, PLCH2, CHIT1, TMC5, PIK3R5, APOBEC3A, PACSIN1, RASGRP4, XCL1, L1TD1, MXRA8, CLEC5A, NFAM1, CNR2, IGLL5, GOLGA7B, LAX1, ARRDC5, PLA2G2A, NOSTRIN, P2RY13, CLNK, SAA1

Column: pcbi.1010761.s009.xlsx-Endo_GEMs-V6239
Genes (23): GPR18, CYP24A1, PLCH2, LMTK3, ZG16B, ZBTB32, P2RX1, APOA1, ELAPOR1, UTS2, PLA2G7, FAM25A, MXRA8, MCOLN2, SLA, TRAT1, TIPE2, ADH7, LRRN3, KRT1, SOX2, FCAR, CCL22

Column: pcbi.1010761.s009.xlsx-Endo_GEMs-V6240
Genes (24): PIK3R5, KLK11, IL22, MXRA8, TNFRSF17, IL21R, RHEX, SHISAL2A, BTLA, PLCH2, STEAP1, CNR2, FCER1A, MB, PAX5, FRZB, VPREB3, LYZ, RAMP1, BPIFB1, UPK1B, CAMK4, CLEC12A, LRRC37A2

Column: pcbi.1010761.s009.xlsx-Endo_GEMs-V6241
Genes (23): TASL, KREMEN2, LPL, TIRAP, FCRLB, KLK5, AQP9, KLRC4, BCAS1, PLCH2, ZAP70, C12orf42, VIPR2, SERPINB2, SCEL, TMPRSS11B, PTGIR, ALDH3A1, CD244, CD8B, DPT, ABCD2, MXRA8

Column: pcbi.1010761.s009.xlsx-Endo_GEMs-V6242
Genes (22): AGR3, MYL11, JAKMIP2, FAM3D, C3AR1, DENND1C, MXRA8, FOLR2, YPEL4, SHISAL2A, FCRL5, PLCH2, COL11A1, GPR18, PAX5, AMPD3, DPP4, PADI4, P2RY11, SCML4, CD28, SNAI3

Column: pcbi.1010761.s009.xlsx-Endo_GEMs-V6243
Genes (22): FAM177B, RNASEL, SLA2, TMCC3, CPA3, JAKMIP1, NR4A3, OLIG1, TMC5, SPMIP8, ST8SIA1, ZNF879, SIT1, VIPR2, LAT2, IL2, TPRG1, ZNF784, MXRA8, PLCH2, CD200R1, SCEL

Column: pcbi.1010761.s009.xlsx-Endo_GEMs-V6244
Genes (21): CES4A, CD177, MXRA8, TCL1A, CX3CR1, PLCH2, SLFN12L, ABCB4, SMIM22, BICDL1, SIGLEC7, GAPT, TNFRSF17, COL11A1, CLDN3, RADX, PIK3R5, ENPEP, BTLA, CCL19, IRF4

Column: pcbi.1010761.s009.xlsx-Endo_GEMs-V6245
Genes (20): PCDH9, KIR2DL1, COL14A1, PLEKHB1, XCL2, NOD2, OLFML2B, CR2, TNFRSF8, MXRA8, ZNF225, RTKN2, OMD, GPA33, CCR7, GFI1, SLAMF7, TMPRSS11B, PLCH2, CHIT1

Column: pcbi.1010761.s009.xlsx-Endo_GEMs-V6246
Genes (23): CTSG, BPIFB1, STAP1, AFF3, EDN2, FBXW8, PRSS22, LAT2, BLK, MXRA8, TIPE2, S100B, CR2, ADAMDEC1, VIPR1, S1PR5, RGL4, KCNJ2, PLCH2, FANCB, AOAH, ATP1A3, TOX

Column: pcbi.1010761.s009.xlsx-Endo_GEMs-V6247
Genes (20): PARD6A, C12orf42, LILRA4, MXRA8, NOD2, NCDN, IL2, PLCH2, SIRPB1, CXCR5, CST6, MS4A1, FGD3, MZB1, MMP23B, CCL13, DOCK2, GDPGP1, CD177, IL12RB2

Column: pcbi.1010761.s009.xlsx-Endo_GEMs-V6248
Genes (21): CCR1, CCR6, GNG4, CD1A, CD80, RIPOR2, TNNI2, MXRA8, HEPHL1, CXCR2, SIRPG, XCL2, AMTN, LRRC25, CCR4, TKTL1, SIGLEC7, TMPRSS11E, PLCH2, NCR1, CLDN4

Column: pcbi.1010761.s009.xlsx-Endo_GEMs-V6249
Genes (20): CCL7, PITX1, MYCL, CLEC12A, PPIAL4G, STEAP2, PLCH2, LY9, BANK1, FAM3D, ZNF280B, FCRL1, IL22, MEFV, BFSP2, PADI2, AJM1, MXRA8, MB, MCOLN2

Column: pcbi.1010761.s009.xlsx-Endo_GEMs-V6250
Genes (21): SIRPB1, SLAMF6, CD209, CD40LG, TIPE2, FCRL1, AFF3, MXRA8, OTOA, ZNF891, PLCH2, IL2RB, COL19A1, DENND1C, PIP, LY86, PKHD1L1, IL18RAP, GAPT, ATP1A3, ZNF256

Column: pcbi.1010761.s009.xlsx-Endo_GEMs-V6251
Genes (23): ZNF831, SYT5, PLCH2, VSTM1, APOBEC3H, AGR2, INSL3, ACOT4, SIGLEC1, DENND1C, CCL13, ARRDC5, ZNF564, SMPD3, MXRA8, EREG, TMC5, LY86, SLAMF6, ACTG2, EMB, PRCD, IL12RB2

Column: pcbi.1010761.s009.xlsx-Endo_GEMs-V6252
Genes (18): FGF4, SLC2A14, CCL8, RELN, PLCH2, SIRPG, EOMES, LIM2, CTSG, UCN, SLFN12L, MXRA8, CD1C, GPR171, PTGER2, KLRK1, ISLR, BCAS1

Column: pcbi.1010761.s009.xlsx-Endo_GEMs-V6253
Genes (18): MS4A1, ACSM3, XCL2, SEMA3C, PLCH2, TKTL1, NTRK2, BTK, FAM3D, ADAM28, GRHL1, RASGRP4, STAT4, LY86, AMTN, MXRA8, IRF4, NMUR1

Column: pcbi.1010761.s009.xlsx-Endo_GEMs-V6254
Genes (21): TNFRSF13B, CD101, DUOXA2, KIF5C, MXRA8, NLRC4, DEFB4A, TRIM73, OPRM1, CD28, F8A3, FBP1, SMIM22, ACTG2, PLCH2, PKIB, CD22, IL10RA, ANKS1B, CXCR5, SEMA3C

Column: pcbi.1010761.s009.xlsx-Endo_GEMs-V6255
Genes (17): SIRPB1, LY9, PLCH2, CD72, MS4A1, GOLGA8Q, GABRP, MXRA8, TXK, KCTD21, NCR1, FBXO41, LAX1, AGR3, CHST13, RAB27B, CD3G

Column: pcbi.1010761.s009.xlsx-Endo_GEMs-V6256
Genes (22): DHRS9, MXRA8, PRELP, DUOXA2, UTS2, TKTL1, KRT23, PLCH2, CXCR5, OSM, KIR3DL2, SERPINB13, UBASH3A, KLK6, KLRC1, FIBIN, CD33, TMPRSS11E, NELL2, CLDN1, CD163, TPRG1

Column: pcbi.1010761.s009.xlsx-Endo_GEMs-V6257
Genes (20): VAV1, KLRC4, FCRL1, FMO4, CCR4, IL12RB1, RNF43, KLRC2, SCML4, SMIM22, PLCH2, LPAR5, SLC1A7, AZGP1, NLRP2, FFAR2, MXRA8, TNFRSF13B, SMIM5, SMIM1

Column: pcbi.1010761.s009.xlsx-Endo_GEMs-V6258
Genes (21): KLRC1, VAV1, CD177, CCR5, NUP210, OPRM1, CD200R1, HIGD1B, CATSPERG, ADH7, LIF, LILRA5, CCL22, S100Z, SCT, PLCH2, KIR2DL3, CLEC4D, TMEM182, MXRA8, FCGR2A

Column: pcbi.1010761.s009.xlsx-Endo_GEMs-V6259
Genes (21): RAMP1, ACOT4, UTS2, ADAMTS2, BCL2L14, RNF43, HSH2D, CLEC4C, TPRG1, CD40LG, SPRR2E, MXRA8, CR1, TCL1A, CEACAM4, C12orf42, ANKS1B, SBK1, PLCH2, CHN2, GNG8

Column: pcbi.1010761.s009.xlsx-Endo_GEMs-V6260
Genes (19): KLRC2, TTC16, FCER2, SPRR2B, AMZ1, MXRA8, NXPH4, JAKMIP1, TNFSF14, CXCR2, TLR8, LAIR2, GPR160, NIBAN3, CALML5, PLCH2, SYTL2, MATK, SAMD3

Column: pcbi.1010761.s009.xlsx-Endo_GEMs-V6261
Genes (20): PLCH2, IL2, NECTIN4, PROK2, ADGRG5, TMIGD2, SULT1A1, GPR18, ZFAT, CLEC4E, CCL18, TTC22, PRG4, KLRK1, MUC4, FCGR2B, SSTR3, MXRA8, OTOA, PLEKHB1

Column: pcbi.1010761.s009.xlsx-Endo_GEMs-V6262
Genes (20): COL11A1, EPHB6, CHST13, ZNF527, KLRK1, PAX5, PCDH9, P2RY10, AMZ1, CHIT1, MXRA8, CCR2, TOX, CX3CR1, DLEU7, KLRB1, PLCH2, S100B, SPRR2F, MBNL3

Column: pcbi.1010761.s009.xlsx-Endo_GEMs-V6263
Genes (20): BCKDHA, CD200R1, IL2, SOWAHD, PYHIN1, EREG, CLIP4, STEAP2, MXRA8, OPRM1, MAP9, PLCH2, PIGR, RNF43, MRGPRF, CLDN10, TKTL1, IL17A, CCDC152, IRF4

Column: pcbi.1010761.s009.xlsx-Endo_GEMs-V6264
Genes (22): TMPRSS11E, FAM177B, TSPAN32, DIO2, MT1F, PABPC1L, GPR27, MXRA8, BTLA, BCO2, ZNF683, TTC16, GPR35, PLAAT2, PLCH2, PLAG1, SMOC2, NCR3, GPR171, CCR1, FCRLB, SLAIN1

Column: pcbi.1010761.s009.xlsx-Endo_GEMs-V6265
Genes (22): ASGR2, LRRN3, KLK1, FCRLA, NOXA1, GPR18, LCE3D, NR4A3, AGR2, VPREB3, MXRA8, P2RY10, RNF43, IL21R, PLCH2, TESPA1, XCL1, ATP1A3, IL33R, AMY2B, HAMP, TCEANC

Column: pcbi.1010761.s009.xlsx-Endo_GEMs-V6266
Genes (23): NFAM1, GCSAM, CD28, CD300LF, CYSLTR2, PDE1B, CLEC12A, STAT4, S100B, IL26, ASPM, CPA5, LAX1, MMP23B, GPR35, MXRA8, ITK, SLA, CCL22, FAM3D, PLCH2, CP, HSH2D

Column: pcbi.1010761.s009.xlsx-Endo_GEMs-V6267
Genes (23): ZNF570, MMP23B, ACTG2, MXRA8, CD3G, SIDT1, PLEKHB1, CLEC4G, SORT1, CYP24A1, GAPT, ANK3, WIPF3, NCR1, UCN, MYCL, FUT7, PLCH2, VAV1, IL2RB, HAS1, IL12RB2, ALDH3B1

Column: pcbi.1010761.s009.xlsx-Endo_GEMs-V6268
Genes (21): ATG9B, STATH, TMCC3, ASB2, RUNX3, PLCH2, CDHR3, ADGRE1, ANK3, MMP23B, SYK, PLA2G7, ANKRD22, PID1, LILRB4, KCNA3, SEZ6, MXRA8, LILRB3, CMTM2, IGLL5

Column: pcbi.1010761.s009.xlsx-Endo_GEMs-V6269
Genes (20): CA9, TMEM244, IL10, MXRA8, TOGARAM2, PRSS8, MT1H, CYBB, MMP23B, SHD, JAKMIP2, H1-3, SLC2A14, ACP3, LPAR5, NBPF10, PLCH2, ICOSLG, ACTG2, ATP2A3

Column: pcbi.1010761.s009.xlsx-Endo_GEMs-V6270
Genes (22): RHEX, KRT75, ADAP2, FAM25A, MXRA8, F8A3, ITGB2, KLHDC7B, PLCH2, PTGIR, F5, GPR84, NFE2, TMIGD2, LILRA6, MMP23B, ACRBP, SLC22A15, PKHD1L1, RGS13, LILRA2, FCGR1A

Column: pcbi.1010761.s009.xlsx-Endo_GEMs-V6271
Genes (22): E2F5, SERPINA1, HSH2D, PADI2, FCAR, TFR2, PLCH2, KLRC4, RASGRP4, PRSS57, SLAMF1, RNASE6, RGL4, MMP23B, DNAAF1, MXRA8, FAIM2, CD86, AQP9, THEMIS, LILRA5, PLCB2

Column: pcbi.1010761.s009.xlsx-Endo_GEMs-V6272
Genes (20): RNASEL, PACSIN1, PRSS8, FBP1, THEMIS, MMP23B, GABRP, UCN, MXRA8, SHISAL2A, ADAP1, CATSPER2, ZNF256, LGALS9B, ACOT4, EREG, GNG8, PLCH2, ATP2A3, IL33R

Column: pcbi.1010761.s009.xlsx-Endo_GEMs-V6273
Genes (23): PLCH2, FCGBP, CYBB, CES4A, SMOC2, CAPN12, MXRA8, CD300LF, CD5, LILRA1, BCL2L14, CD40LG, CD4, FMO4, KCNN4, CCDC136, CCR6, ACTG2, TFR2, ODAPH, SERPINB7, IL22, MMP23B

Column: pcbi.1010761.s009.xlsx-Endo_GEMs-V6274
Genes (18): HCK, PLCH2, FBP1, WIPF3, PFKFB4, TMEM71, SCIMP, GPR132, HDC, MXRA5, ZGLP1, MXRA8, CD300LF, ENHO, MMP23B, SCEL, ZBED2, CD7

Column: pcbi.1010761.s009.xlsx-Endo_GEMs-V6275
Genes (19): CLEC4D, PLCH2, MCOLN2, MMP23B, PTGIR, FOLR3, MXRA8, AMY2B, COL11A1, GFI1, HSH2D, HSD11B1, AFF3, RNF43, SLC11A1, PBX4, TMPRSS11A, IFITM10, CCL8

Column: pcbi.1010761.s009.xlsx-Endo_GEMs-V6276
Genes (20): TAGAP, WIPF3, MMP23B, CLEC4G, LY6D, CD300A, RGS13, PLCH2, NLRC4, PSD4, MXRA8, SLC51A, KCNK12, BFSP2, CCDC170, B3GAT1, KCNG1, DOCK11, PTGDR, GPA33

Column: pcbi.1010761.s009.xlsx-Endo_GEMs-V6277
Genes (21): PLCH2, GPA33, TMOD1, GPR34, KLRC4, FCER2, MXRA8, COL10A1, IL18RAP, SLCO4A1, CLEC4D, KRT75, TPRG1, MACC1, KBTBD8, KLK1, JAKMIP1, NLRC4, MMP23B, FPR3, SBK1

Column: pcbi.1010761.s009.xlsx-Endo_GEMs-V6278
Genes (16): ZNF829, SAMD3, ZNF831, CCR7, ACRBP, PKHD1L1, ESR2, RNASE2, MMP23B, PAGE2, TAFA2, CEACAM4, PLCH2, FCRL3, TASL, MXRA8

Column: pcbi.1010761.s009.xlsx-Endo_GEMs-V6279
Genes (22): CCDC141, MCOLN2, TNFRSF17, NBPF10, HS3ST3B1, MS4A7, MMP23B, PNMA5, OPRM1, FCRLA, GPR55, SH2D1B, PLCH2, MEFV, ASB2, HK3, P2RY10, DNAAF1, MXRA8, JAKMIP2, ZNF816, S1PR5

Column: pcbi.1010761.s009.xlsx-Endo_GEMs-V6280
Genes (21): LEAP2, MBNL3, CARNS1, GPR27, TNFRSF17, MMP23B, RETREG1, PLCH2, CD8B, OLIG1, SERPINB7, PADI2, NUP210, MEFV, NCR1, ABCB4, MXRA8, P2RY13, S1PR5, OMD, MLC1

Column: pcbi.1010761.s009.xlsx-Endo_GEMs-V6281
Genes (23): SPEF2, NAP1L3, SLFN12L, ACTG2, MXRA8, GPR18, IGF1, APOBEC3H, MYCL, KRT4, PLCH2, KLRC4, NUP210, LILRA6, SMOC2, CD8B, C19orf38, MMP23B, CDK5R1, CLEC4A, CD40LG, RNASE6, CHIT1

Column: pcbi.1010761.s009.xlsx-Endo_GEMs-V6282
Genes (18): CD300LB, DNAAF1, RGS13, CLEC4D, ALDH3B1, B3GAT1, PLCH2, SLC6A14, MAL, NR4A3, MXRA8, SORL1, TMPRSS2, KLRC2, DOCK2, MMP23B, WBP2NL, ZNF683

Column: pcbi.1010761.s009.xlsx-Endo_GEMs-V6283
Genes (20): SLAMF9, ALDH3B1, TMPRSS11B, CD180, CHIT1, ODAD3, MXRA8, LIM2, CD244, NSG1, ZNF329, TAGAP, AMZ1, CD163, CD86, LILRA4, PLCH2, TASL, RNASE7, MMP23B

Column: pcbi.1010761.s009.xlsx-Endo_GEMs-V6284
Genes (18): PLCH2, THEMIS, SIRPG, TASL, KCTD21, TMPRSS2, CHI3L2, ARMC2, PCOLCE2, HASPIN, DES, MXRA8, KIR3DL2, KCNK5, AMY2B, MMP23B, JSRP1, IL17RB

Column: pcbi.1010761.s009.xlsx-Endo_GEMs-V6285
Genes (19): PLCH2, CNR2, TASL, ZNF554, FCER1A, SIT1, MXRA8, OSCAR, SMOC2, KLRC4, BLNK, MUCL1, NBPF10, S100B, MMP23B, KREMEN2, LMTK1, ITGB6, MYH11

Column: pcbi.1010761.s009.xlsx-Endo_GEMs-V6286
Genes (19): PLCH2, STAC3, ATP2A3, CD180, REM2, ACTG2, TXK, LIM2, TNFRSF8, LY86, MXRA8, BCL2L14, CD28, SERPINB13, ZNF41, TREM2, PLD4, MMP23B, TIPE2

Column: pcbi.1010761.s009.xlsx-Endo_GEMs-V6287
Genes (18): CLNK, MMP23B, MXRA8, SOX2, RAMP1, HASPIN, WDFY4, PLCH2, LGALS9B, IL18R1, CLEC4E, TMPRSS11A, TNNI2, LILRA6, RAB11FIP4, LILRA1, RAB37, BICDL1

Column: pcbi.1010761.s009.xlsx-Endo_GEMs-V6288
Genes (21): CYSRT1, TRMT2B, GPR18, MMP23B, ASB2, BTLA, ANKS1B, IL36RN, CPA3, CD177, GNG4, CEACAM4, PLCH2, KCNK5, IL26, PIP, EPHA1, MXRA8, RAB27B, KRT4, CX3CR1

Column: pcbi.1010761.s009.xlsx-Endo_GEMs-V6289
Genes (22): MXRA8, RHEX, PLCH2, SNX20, ODAD3, PRSS57, LY86, CRTAM, NOXA1, NTNG2, CHI3L2, KCNA3, ITK, CCL13, MMP23B, ABCD2, ZNF225, P2RY10, CYP24A1, SDR16C5, TMPRSS11A, C12orf42

Column: pcbi.1010761.s009.xlsx-Endo_GEMs-V6290
Genes (20): CDH23, PLCH2, LRFN1, MXRA8, KRT78, CENPM, SH2D1B, ADAMDEC1, KLHDC7B, IL2RB, MMP23B, SLC6A14, IL33R, FCRL6, HIGD1B, GEM, CYSLTR2, ABCD2, TIGIT, MS4A2

Column: pcbi.1010761.s009.xlsx-Endo_GEMs-V6291
Genes (20): GCSAM, CLEC4C, MMP23B, FBN2, PLEKHB1, IL17RB, CDH6, FCER1A, AK5, SLAMF6, FAM177B, MXRA8, VNN2, PLCH2, TMEM71, FUT7, MSR1, HAL, CLEC4D, FCRL6

Column: pcbi.1010761.s009.xlsx-Endo_GEMs-V6292
Genes (21): PTPRJ, L1TD1, SERPINB4, CLEC4C, PARD6B, TGM1, ADH7, MXRA8, CD209, NLRP2, MMP23B, PNOC, TBX21, TPSB2, NECTIN4, SLAIN1, GJB6, LILRA4, PLCH2, ACP3, CD200R1

Column: pcbi.1010761.s009.xlsx-Endo_GEMs-V6293
Genes (20): MCOLN2, A2ML1, LGALS9B, CPA3, KLRC1, CLNK, MMP23B, LAMP5, IL17RB, FCER1A, KRT4, KLRC4, CD1D, FCER2, JAKMIP2, ACP3, KLRK1, PLCH2, NUP210, MXRA8

Column: pcbi.1010761.s009.xlsx-Endo_GEMs-V6294
Genes (17): GPX2, MXRA8, PLCH2, CCDC170, KCNE4, LILRA6, IL18RAP, S100Z, CYSLTR2, RAB27B, HDC, MMP23B, ZNF683, OMD, DHRS9, LRRC26, GPR34

Column: pcbi.1010761.s009.xlsx-Endo_GEMs-V6295
Genes (17): FIBIN, MXRA8, ZNF831, WIPF3, TMEM191C, P2RX1, NHLRC4, CXCL17, CCN5, CAMK4, MMP23B, CRABP1, VSIG4, PLCH2, KCNK5, DEGS2, TRIM46

Column: pcbi.1010761.s009.xlsx-Endo_GEMs-V6296
Genes (18): CCR5, MXRA8, TCEANC, CXCR6, MMP23B, KIF5C, PLCH2, CEP126, MT1H, RNF43, IL17A, PPIAL4G, SLC18A2, IL2RB, CACNB1, SBK1, RNF39, CD5

Column: pcbi.1010761.s009.xlsx-Endo_GEMs-V6297
Genes (22): ADH7, SST, TLR8, BFSP2, MMP23B, NCCRP1, SMIM22, EPCIP, PLEKHB1, PLCH2, JAKMIP1, KCNE4, SULT2B1, CPA3, MXRA8, ZG16B, NECTIN4, BCAS4, COL11A1, KRT80, LILRB3, GPR34

Column: pcbi.1010761.s009.xlsx-Endo_GEMs-V6298
Genes (19): PLCH2, CEACAM4, S1PR3, SLC14A1, KIR3DL2, MMP23B, ZGLP1, TF, CXorf65, ALDH3A1, RADX, CDH6, APOBEC3H, IL1B, KIR2DL1, BCAS1, P2RX1, MXRA8, SLAMF6

Column: pcbi.1010761.s009.xlsx-Endo_GEMs-V6299
Genes (14): PLCH2, P2RX1, FNDC1, CD244, SAMD3, SULT1B1, CHST13, UTF1, COX4I2, MMP23B, ERP27, MXRA8, FCER1A, CASS4

Column: pcbi.1010761.s009.xlsx-Endo_GEMs-V6300
Genes (21): LRRC26, RLN1, PLCH2, SH2D1A, IL22, VPREB3, MXRA8, C1QC, MYH11, NMUR1, IL21R, RASGRP1, NELL2, FCRL3, MMP23B, HEPHL1, LILRB4, SAA2, PLA2G6, GGT1, IL12RB1

Column: pcbi.1010761.s009.xlsx-Endo_GEMs-V6301
Genes (16): MXRA8, IL21R, ACP3, LILRA2, PLCH2, TTC16, KCNG1, CHIT1, LRRC25, MMP23B, HAS1, SLC1A7, PLA2G7, SLAMF6, MACC1, OTOA

Column: pcbi.1010761.s009.xlsx-Endo_GEMs-V6302
Genes (21): OVOL1, CXCR5, AZGP1, EOMES, IVL, MMP23B, VSIG4, ZNF597, SOSTDC1, MNMIP1, XCL1, PLCH2, PLXNC1, TXK, TGFBR3L, FBP1, VIPR2, RASGRP4, LY9, MXRA8, FRZB

Column: pcbi.1010761.s009.xlsx-Endo_GEMs-V6303
Genes (16): PGBD4, MMP23B, BCAS1, GFI1, CR2, PLCH2, PRSS22, CXCR2, HPGD, OPRM1, YPEL4, GSTA1, MXRA8, GPR132, TAGAP, TCAP

Column: pcbi.1010761.s009.xlsx-Endo_GEMs-V6304
Genes (18): RHOV, AFF3, MUC16, ALDH3A1, KCNA3, MMP23B, CD300LF, KRT86, VPREB3, PBX4, PLCH2, GIPR, FAM169A, ATG9B, ABCD2, MXRA8, KLK1, STEAP4

Column: pcbi.1010761.s009.xlsx-Endo_GEMs-V6305
Genes (16): WIPF3, VPREB3, MXRA8, ADGRG5, FAM3D, MYB, TNFSF15, MMP23B, PLCH2, SUGCT, SMPD3, SOSTDC1, PSD4, SEMA3C, SSTR3, TOGARAM2

Column: pcbi.1010761.s009.xlsx-Endo_GEMs-V6306
Genes (20): KCNA3, PLCH2, FRZB, GPBAR1, GPR35, WNT10A, P2RX1, MS4A4A, CCL13, ZNF280B, RUNX2, LILRA1, MMP23B, LILRA6, CRABP1, TNFSF8, TAFA2, MXRA8, PLA2G7, NOD2

Column: pcbi.1010761.s009.xlsx-Endo_GEMs-V6307
Genes (16): HCK, CD300A, S100B, THEMIS, DIO2, PLCH2, CRTAM, IL12RB2, MARCO, ACTL8, CD70, KCNE4, MMP23B, CR2, MXRA8, DENND1C

Column: pcbi.1010761.s009.xlsx-Endo_GEMs-V6308
Genes (19): SERPINB13, KRT1, RNF39, FGD3, AQP9, XCL2, UTS2, PLCH2, RNASE7, MMP23B, MXRA8, STAC3, CD244, ELAPOR1, IQCN, SERPINB7, IGLL5, IFNG, PAX5

Column: pcbi.1010761.s009.xlsx-Endo_GEMs-V6309
Genes (19): A2ML1, FRZB, CD5, MXRA8, ADGRF1, PLCH2, RGS13, CX3CR1, IRF4, TMPRSS11D, MMP23B, SERPINA1, TAFA2, OPRL1, NSG1, KLHDC7B, RTKN2, AGAP9, P2RX1

Column: pcbi.1010761.s009.xlsx-Endo_GEMs-V6310
Genes (19): KREMEN2, LY86, PLCH2, TMEM71, ADAP1, ATP2A3, BCL2L14, ABCB4, KIR3DL1, CNR2, SNAI3, CD209, MXRA8, OPRM1, WNT10A, GPC3, CEACAM4, MMP23B, CCL8

Column: pcbi.1010761.s009.xlsx-Endo_GEMs-V6311
Genes (21): GOLGA8Q, MMP23B, SLAMF1, AZGP1, LRRC26, DEFB4A, PLCH2, LRRC25, MBNL3, GPA33, GABRP, WBP2NL, ANK3, SPRR2B, CLEC4G, MXRA8, GCSAM, ERP27, FCGR1A, S1PR5, DEGS2

Column: pcbi.1010761.s009.xlsx-Endo_GEMs-V6312
Genes (21): SLITRK4, UTS2, SSTR3, FCRL3, MXRA8, EOMES, B3GAT1, PLCH2, SOSTDC1, FBN2, HK3, TMCC3, CD22, IL2RA, CLCA4, PLD4, TMEM191C, RASGRP4, MMP23B, ACTL8, MUCL1

Column: pcbi.1010761.s009.xlsx-Endo_GEMs-V6313
Genes (16): CD1C, CLCA4, GPR18, CD180, IL9R, TNNI2, MMP23B, GPC3, IL2RA, PTPRO, PLCH2, THEMIS, LRRC26, AGR3, CXCR2, MXRA8

Column: pcbi.1010761.s009.xlsx-Endo_GEMs-V6314
Genes (22): RASGRP1, PLCB2, IL12RB2, CLEC5A, P2RX5, NLRP3, IL17RB, ADGRF1, CD200R1, CD72, PLD4, TTC16, MXRA8, APOBEC3H, FZD3, MMP23B, SCEL, OMD, NSG1, PLCH2, ADAM28, ANKRD22

Column: pcbi.1010761.s009.xlsx-Endo_GEMs-V6315
Genes (19): TMEM191C, ABCD2, MT1H, SLC16A10, FCRLA, KREMEN2, FIBIN, MBNL3, MXRA8, PLCH2, RASGRP4, CD70, PKHD1L1, MMP23B, CDH6, UBASH3A, OSCAR, KCNK12, PLCB2

Column: pcbi.1010761.s009.xlsx-Endo_GEMs-V6316
Genes (21): SMKR1, KIR2DL4, CD28, MMP23B, PABPC3, SERPINB3, KREMEN2, VNN1, STEAP4, CD5, ZBED2, ALDH3A1, OLIG1, PAX5, PLCH2, ZNF841, MXRA8, LY9, P2RX5, SYNPO2, TMIGD2

Column: pcbi.1010761.s009.xlsx-Endo_GEMs-V6317
Genes (19): VSIG4, MXRA8, PLCH2, DTX3, TCL1A, FCER2, FPR2, MMP23B, PLA2G7, FCRL3, MEFV, SLC22A15, SPINK2, CLNK, VNN1, MAP9, P2RY13, CPA3, RGL4

Column: pcbi.1010761.s009.xlsx-Endo_GEMs-V6318
Genes (19): AFF3, GPRC5A, MEFV, PLCH2, POU3F1, INSL3, MXRA8, SPINK2, MMP23B, RASGRP4, SLC51A, KLK11, SST, P2RY10, DIO2, XCL2, PNMA5, RNF39, CASS4

Column: pcbi.1010761.s009.xlsx-Endo_GEMs-V6319
Genes (21): TMPRSS2, CPA3, CSF2RA, ZSCAN12, WIPF3, IL17RB, KIR3DL1, LILRA1, TMPRSS11E, CARMIL2, CCL17, MXRA8, MMP23B, NELL2, PLCH2, STAP1, FXYD2, CXCL5, PCDH9, UBASH3A, AMTN

Column: pcbi.1010761.s009.xlsx-Endo_GEMs-V6320
Genes (22): AMZ1, WBP2NL, MEFV, IL36G, UTS2, FAIM2, TFEC, MYCL, MXRA8, MMP23B, CD163, TMIGD2, BTK, TNNI2, MAL, OLIG1, PLCH2, E2F5, CHI3L1, CDH6, TNFSF8, HPGD

Column: pcbi.1010761.s009.xlsx-Endo_GEMs-V6321
Genes (19): SIDT1, CD163, IQCN, FOLR2, LILRA5, STATH, ENHO, MMP23B, RASGRP4, SLC18A2, MARCO, XCL1, PLCH2, MXRA8, TPSAB1, NTRK2, FCRLB, IL2, GNG8

Column: pcbi.1010761.s009.xlsx-Endo_GEMs-V6322
Genes (22): MMP23B, TMEM182, NLRC4, THEMIS, PLCH2, LY9, MS4A4A, ASGR2, LRRC17, KIR3DL2, CLDN1, THBS4, CLEC4G, CR2, MXRA8, MEFV, LY86, SLAIN1, ADH7, MS4A1, TF, A2ML1

Column: pcbi.1010761.s009.xlsx-Endo_GEMs-V6323
Genes (18): ADGRE1, MMP23B, SAA2, CACNA2D4, FAIM2, TNNT3, PTGIR, LIPH, ADAP1, MXRA8, PLCH2, RNF39, RNASE2, GDPGP1, TNFRSF8, IL12RB1, CLCA4, ELAPOR1

Column: pcbi.1010761.s009.xlsx-Endo_GEMs-V6324
Genes (20): VIPR2, ABTB3, DUOX2, ANK3, SLAMF9, MXRA8, KIR3DL1, CAMK4, TPRG1, SP140, FCRLA, SLC18A2, CLNK, BCAS1, MMP23B, SLC51A, PLCH2, NLRP3, NAP1L3, CCDC170

Column: pcbi.1010761.s009.xlsx-Endo_GEMs-V6325
Genes (19): KLHDC7B, TTC22, MXRA8, RTKN2, FAIM2, KRT23, PLCH2, PDE3B, IL18R1, MMP23B, TNFRSF17, TMPRSS11B, CR2, SLC9B1, VIPR1, TMPRSS11A, FBP1, FCER1A, DIO2

Column: pcbi.1010761.s009.xlsx-Endo_GEMs-V6326
Genes (18): ACTG2, TOGARAM2, CD180, AOC1, MXRA8, PCDH9, PLCH2, TMEM156, ZNF683, CCN5, MMP23B, SLAMF7, LILRA5, CNR2, CD209, BTLA, LILRA2, ABTB3

Column: pcbi.1010761.s009.xlsx-Endo_GEMs-V6327
Genes (19): KCNJ8, SERPINB3, THBS4, PLCH2, GAPT, IL18R1, MXRA8, COL11A1, SERPINB13, MS4A1, ARMH1, MMP23B, XCL1, CD177, MUC16, IRF4, PLA2G7, PDE6G, LILRB2

Column: pcbi.1010761.s009.xlsx-Endo_GEMs-V6328
Genes (22): TREM1, FAM177B, RHEX, MMP23B, SUGCT, CLDN1, MSR1, ITGB6, CLNK, WNT10A, IL12RB2, HK3, ZBTB32, TTC16, RUNX2, MXRA8, BFSP2, GPR35, IL26, KRT78, PLCH2, FGF4

Column: pcbi.1010761.s009.xlsx-Endo_GEMs-V6329
Genes (21): PLCH2, FPR3, MXRA8, MMP23B, FCRL3, DLEU7, IL26, PRG4, CDH6, LY9, SLC2A14, SMPD3, ZC3H12D, SOSTDC1, PPIAL4G, CLCA4, CD86, TFEC, CR1, TCEANC, BICDL1

Column: pcbi.1010761.s009.xlsx-Endo_GEMs-V6330
Genes (21): PRSS8, STATH, MXRA8, TPSB2, TMIGD2, SYT5, CTSG, LMTK3, FFAR2, RAB27B, COX4I2, GSTA1, PNOC, FAIM2, SIDT1, HK3, MMP23B, PLCH2, KLHDC7B, TSPOAP1, PRCD

Column: pcbi.1010761.s009.xlsx-Endo_GEMs-V6331
Genes (20): OPRM1, PLCH2, IL17A, PRSS57, HDC, PADI4, IL1A, UTF1, MXRA8, AOC1, ASGR2, ZNF879, NCF2, NEFL, MMP23B, AMTN, PAX5, RASGRP1, SYT5, PTPN22

Column: pcbi.1010761.s009.xlsx-Endo_GEMs-V6332
Genes (22): IL17A, HSPA1L, KRT1, OMD, STK26, PLCH2, LILRA2, PGLYRP2, TNNT3, FAM3D, RHOV, PDE1B, BCAS1, MMP23B, SERPINB3, MB, MXRA8, GPA33, MUCL1, LIN7A, PNOC, TMPRSS6

Column: pcbi.1010761.s009.xlsx-Endo_GEMs-V6333
Genes (22): PLCH2, RAB27B, LRRC25, PRG4, LILRB2, FCER1A, LILRA5, MMP23B, CD1C, PLEKHB1, KCNE4, BFSP2, AFF3, GFI1, LRRC26, FPR3, CCDC170, ZGLP1, SLAMF1, ADGRE1, OMD, MXRA8

Column: pcbi.1010761.s009.xlsx-Endo_GEMs-V6334
Genes (21): LRRC26, STATH, PXYLP1, MMP23B, BICDL1, ZC3H12D, TTC22, LILRA5, HCK, IL33R, DUOXA2, AOC1, PNOC, P2RY10, PLCH2, PADI2, SLITRK4, FABP3, ADH7, MXRA8, LGALS2

Column: pcbi.1010761.s009.xlsx-Endo_GEMs-V6335
Genes (20): RGS13, CCL22, KMO, TMEM191C, CEACAM5, PLCH2, TIPE2, NCR3, SLAMF1, MMP23B, CD1E, CD80, LY86, DUOX2, ENHO, MXRA8, SCGB1A1, NLRP2, PLAAT2, FUT7

Column: pcbi.1010761.s009.xlsx-Endo_GEMs-V6336
Genes (19): OVOL1, STK26, TIMD4, CPA3, PLXNC1, CD5, MMP23B, MSLN, BCAS1, PLCH2, SLC2A14, STAC3, LPAR5, CCL19, LIPH, TASL, MXRA8, XCL1, TKTL1

Column: pcbi.1010761.s009.xlsx-Endo_GEMs-V6337
Genes (24): FCRL1, KIR3DL2, BTLA, RNASE7, ZNF831, AGR3, CCDC136, CCR2, MMP23B, ASB2, SIGLEC1, CAMK4, H4C16, ZNF14, RGS13, TMEM182, CST6, APOBR, TOGARAM2, MXRA8, PLCH2, MUC16, MLC1, CD5

Column: pcbi.1010761.s009.xlsx-Endo_GEMs-V6338
Genes (23): SLC6A14, OMD, PLCH2, CYP24A1, CD300LF, REM2, APOA1, FCGBP, BICDL1, KMO, PTPN22, AOC1, ODAPH, MXRA8, GAPT, IL33R, SCML4, TNFRSF8, CA9, MMP23B, FPR3, LPL, KIR2DL3

Column: pcbi.1010761.s009.xlsx-Endo_GEMs-V6339
Genes (17): CD163, ANK3, PTGIR, GPC3, PLCH2, MMP23B, MXRA8, JAKMIP1, LRRC37A2, SMOC2, A2ML1, ITK, MYCL, EAF2, LILRA1, SULT1B1, IL2

Column: pcbi.1010761.s009.xlsx-Endo_GEMs-V6340
Genes (17): CLIP4, JAKMIP2, CD72, SBK1, AK5, TFEC, MXRA8, SLAIN1, MMP23B, TASL, MAP1LC3B2, GIPR, PLCH2, SERPINB13, PRKCQ, KIF5C, TFR2
